Gene lists read by software from the paper's tables and supplementary files (Rummagene). Names were converted to human gene symbols, whatever the organism studied; row order is not kept.

Genes (32): ATF6B, BMAL1, CCNE1, CLOCK, CREB1, CREB3, DDIT3, FEZF2, HTT, MAP3K3, MECP2, MRTFA, MSGN1, MYOCD, NFKBIA, NFYC, NR1I2, PASK, PDGFRA, PER2, PIK3CA, PPRC1, PRKAB1, PRKACA, PRKAG1, PTK6, RPS6KA4, SMARCA2, SRF, TAF11, TAF12, XBP1
Column: v1.xml-Table_1-Master_regulator

Paper: PMC7982965
